Paper: PMC8530965
Gene lists read by software from the paper's tables and supplementary files (Rummagene). Names were converted to human gene symbols, whatever the organism studied; row order is not kept.

Column: can-20-1496_table_s2_suppst2.xlsx-results_P_values-Unnamed_1
Caption: Supplementary Table  Click here for additional data file
Genes (240): ACTG2 ACTN1 ACTR3 ADAM19 ADGRF5 ADGRL2 AHR ALDH1A1 ANGPT1 ARF6 ARL13B ARL6 BGN BHLHE40 BIRC5 BMP8B C1S CACNA1H CALU CCDC3 CCN1 CCN2 CD40 CD55 CD93 CDC25A CDC25B CDC25C CDC42 CDC45 CDCA8 CDK14 CDK5RAP2 CDR2 CEBPB CEMIP CEP55 CNN1 COL14A1 COL1A1 COL4A1 COL5A1 COL5A3 CPXM1 CREG1 CRISPLD2 CSF1 CTHRC1 CTTN CXCL16 DEPP1 DHODH DLGAP5 DLL4 DPYSL3 E2F2 EBF3 ECM2 EGR1 FABP3 FKBP11 FKBP14 FLI1 FLT1 FOXC1 FOXD1 FOXL1 FRMD3 FST GADD45B GATA3 GATA6 GBP1 GFPT1 GJB2 GPC4 HAPLN3 HEY2 HEYL HLA-B HLA-DRA HOXA11 ICOSLG ID3 IFI30 IGFBP2 IGFBP3 IGFBP5 IL13RA2 IL15RA IL34 INSIG1 IRAG1 IRF1 ISG20 ISL1 ITGA7 ITIH5 KCNJ8 KDELR2 KDELR3 KIF20A KIF2C LAMA3 LGALSL LGI2 LIF LOXL3 LOXL4 LPAR1 LPXN LRRC32 LYPD1 MAPK1 MCM10 MECOM MEF2A MEIS2 MERTK MGLL MGP MICAL2 MITF MPZL1 MRPS6 MSX1 MYBL2 MYH11 MYL9 NBEA NFKBIZ NGFR NID2 NNMT NOTCH3 NOX4 NPDC1 NREP NRGN OAS3 ODC1 OLFML2B P2RY6 PALLD PAPSS2 PARP12 PCDHB10 PDGFRB PDGFRL PDIA5 PDX1 PGF PLAT PLXDC1 PMAIP1 PMP2 PODN PPIC PRRX1 PTGER4 PYCR1 RAB11A RAB1A RAB23 RAB27A RAB27B RAB5B RAB7A RAC1 RAC2 RAC3 RALA RALB RAP1A RAP1B RAP2A RAP2B RAPGEF5 RASA4 RASD1 RASL10A RASL10B RASL11B RASL12 RASSF4 RBPMS2 RGS16 RHOA RHOB RHOC RHOD RHOJ RHOQ RHOT1 RNF175 RPP40 RRM2 SAPCD2 SAR1B SEL1L3 SFRP1 SH2D3C SHC2 SHCBP1 SIPA1L1 SIX4 SLC12A8 SLC1A5 SLC20A1 SLC25A34 SLC39A14 SLFN11 SLIT3 SNTB1 SOBP SOCS3 SPC25 SPRY1 SQSTM1 STAT5B STEAP1 SULF1 SULF2 TAGLN TBXA2R TCF4 TGM2 THSD1 THY1 TK1 TM4SF1 TNC TNFRSF12A TNFRSF21 TPST1 TSPAN18 TWIST1 UQCRFS1 WASF2 XBP1

Column: can-20-1496_table_s1_suppst1.xlsx-Top_genes_from_RNAseq_snd_Micro-Unnamed_1
Caption: Supplementary Table  Click here for additional data file
Genes (258): ACTG2 ACTN1 ACTR3 ADAM19 ADGRF5 ADGRL2 AHR ALDH1A1 ANGPT1 APOC1 ARF6 ARL13B ARL6 BGN BHLHE40 BIRC5 BMP8B C1S C1orf115 CACNA1H CALU CCDC3 CCN1 CCN2 CD40 CD55 CD93 CDC25A CDC25B CDC25C CDC42 CDC45 CDCA8 CDK14 CDK5RAP2 CDR2 CEBPB CEMIP CEP55 CNN1 COL14A1 COL1A1 COL4A1 COL5A1 COL5A3 CPXM1 CREG1 CRISPLD2 CSF1 CTHRC1 CTTN CXCL16 DCN DDAH1 DEPP1 DHODH DLGAP5 DLL4 DPYSL3 E2F2 EBF3 ECM2 EGR1 EMILIN1 FABP3 FKBP11 FKBP14 FLI1 FLT1 FOXC1 FOXD1 FOXL1 FRMD3 FST GADD45B GASK1B GATA3 GATA6 GBP1 GFPT1 GJB2 GPC4 HAPLN3 HAUS7 HEY2 HEYL HLA-B HLA-DRA HOXA11 ICOSLG ID3 IER3 IFI30 IGFBP2 IGFBP3 IGFBP5 IL13RA2 IL15RA IL34 INSIG1 IRAG1 IRF1 ISG20 ISL1 ITGA7 ITIH5 KCNJ8 KDELR2 KDELR3 KIF20A KIF2C LAMA3 LARP6 LGALSL LGI2 LIF LIMCH1 LOXL3 LOXL4 LPAR1 LPXN LRRC32 LUM LYPD1 MAPK1 MCM10 MECOM MEF2A MEIS2 MERTK MGLL MGP MICAL2 MITF MPZL1 MRPS6 MSX1 MYBL2 MYH11 MYL9 NBEA NEURL1B NFKBIZ NGFR NID2 NNMT NOTCH3 NOX4 NPDC1 NREP NRGN OAS3 ODC1 OLFML2B P2RY6 PALLD PAPSS2 PARP12 PCDHB10 PCOLCE PDGFRB PDGFRL PDIA5 PDX1 PGF PLAT PLXDC1 PMAIP1 PMP2 PODN PPIC PRRX1 PTGER4 PYCR1 RAB11A RAB1A RAB23 RAB27A RAB27B RAB5B RAB7A RAC1 RAC2 RAC3 RALA RALB RAP1A RAP1B RAP2A RAP2B RAPGEF5 RASA4 RASD1 RASL10A RASL10B RASL11B RASL12 RASSF4 RBPMS2 RGS16 RHOA RHOB RHOC RHOD RHOJ RHOQ RHOT1 RNF175 RPP40 RRM2 SAPCD2 SAR1B SEL1L3 SFRP1 SH2D3C SHC2 SHCBP1 SIPA1L1 SIX4 SLC12A8 SLC1A5 SLC20A1 SLC25A34 SLC39A14 SLFN11 SLIT3 SNTB1 SOBP SOCS3 SPC25 SPRY1 SQSTM1 STAT5B STEAP1 SULF1 SULF2 TAGLN TBXA2R TCF4 TENT5A TGM2 THSD1 THY1 TK1 TM4SF1 TMEM158 TNC TNFRSF12A TNFRSF21 TPST1 TRANK1 TSPAN13 TSPAN18 TWIST1 UQCRFS1 WASF2 XBP1 ZNF469

Column: can-20-1496_table_s3_suppst3.xlsx-results-symbol; can-20-1496_table_s3_suppst3.xlsx-scores_medians-symbol
Caption: Supplementary Table  Click here for additional data file
Genes (31): ACTG2 ARF6 BIRC5 CACNA1H CALU CCN2 CDK14 CDK5RAP2 CDR2 DLL4 DPYSL3 HLA-DRA IFI30 IGFBP3 KDELR2 KDELR3 LAMA3 LOXL3 LPAR1 LPXN LYPD1 MICAL2 NGFR PARP12 RAB7A RAC2 RAP1A RAPGEF5 RASL10B RRM2 TNFRSF12A
